Paper: PMC7881187
Gene lists read by software from the paper's tables and supplementary files (Rummagene). Names were converted to human gene symbols, whatever the organism studied; row order is not kept.

Column: 41523_2021_Article_216.nxml--Gene
Caption: from the TransATAC training cohort (n = 59) are listed in Tables 1 and **2**  Averaged conversion factors for each gene expression level in the EndoPredict (EP) signature measured by NanoStringAZGP1BIRC5DHCR7IL6STMGPRBBP8STC2UBE2C
Genes (8): MGP UBE2C RBBP8 AZGP1 STC2 BIRC5 IL6ST DHCR7

Column: 41523_2021_216_MOESM2_ESM.xlsx-Supplementary_T5_ERPosHER2Neg-CLID
Caption: 229 sample ER+/HER2− tumours previously subjected to the Prosigna® assay (named ERPosHER2Neg) (Supplementary Data **1**)  Supplementary Data 1
Genes (53): CDH3 MDM2 MKI67 TYMS SF3A1 ERBB2 ACTR3B PGR FOXA1 CDC20 KRT5 TMEM45B NUF2 BCL2 UBE2C ANLN GPR160 CXXC5 MRPL19 NAT1 UBE2T FGFR4 EXO1 BAG1 CEP55 PTTG1 RPLP0 MLPH SLC39A6 EGFR CENPF MYC RRM2 NDC80 MMP11 ACTB MIA MELK ORC6 MAPT BLVRA KIF2C CCNE1 PUM1 SFRP1 FOXC1 KRT17 KRT14 PHGDH ESR1 CDC6 TFRC PSMC4
